Paper: PMC8423899
Source: Rummagene, which extracts columns of genes from supplementary tables. Genes are given as human symbols even where the study used another organism, and not in the table's order.

Column: pore-27-1609855.nxml--Genes
Caption: **Table 2**  The relationship between laminins and PFS in different tumor grades and stages of OC (Kaplan–Meier plotter). Bold font indicates significant differenceHR (95%CI)LAMA1LAMA2LAMA3LAMA4LAMA5LAMB1LAMB2LAMB3LAMB4LAMC1LAMC2LAMC3
Genes (12): LAMA1, LAMA2, LAMA3, LAMA4, LAMA5, LAMB1, LAMB2, LAMB3, LAMB4, LAMC1, LAMC2, LAMC3
